Source: Rummagene, which extracts columns of genes from supplementary tables. Genes are given as human symbols even where the study used another organism, and not in the table's order.

Genes (30): ALDH1A1, BMI1, BST2, CHI3L1, EGFR, GAPDH, GFAP, IFI27, IFI44, IFI44L, IFI6, ITGA6, LGALS9, MGMT, MKI67, MSI1, MSR1, NANOG, OLIG2, PARP1, PARP12, PARP14, PARP9, PDPN, POU5F1, PROM1, RPL13A, RSAD2, SOX2, TP53
Column: NAN-48-0-s004.xlsx-Design_Data-nCounter_CodeSet_Design_Report_-_Data; NAN-48-0-s004.xlsx-Design_Data-Unnamed_8; NAN-48-0-s004.xlsx-Isoform_Coverage-nCounter_CodeSet_Design_Report_-_Isoform_Coverage; NAN-48-0-s004.xlsx-Isoform_Coverage-Unnamed_2
Caption: interferon pathway [50, 51, 52] as well as two additional housekeeping genes [53, 54] (**File S1**)  File S1. Excel file containing an overview of the customised 30‐gene panel  Click here for additional data file

Paper: PMC9306597
